Paper: PMC7943788
Source: Rummagene, which extracts columns of genes from supplementary tables. Genes are given as human symbols even where the study used another organism, and not in the table's order.

Column: 42003_2021_1825_MOESM3_ESM.xlsx-Sheet1-Supplementary_Data_1_Nanostring_Probes_for_PTEN_and_associated_signature
Caption: determined that PTEN levels are decreased in tumor compared to normal samples (Supplementary Fig. **1**)  Supplementary Data 1
Genes (30): ABCF1 ALAS1 ATAD1 ATAD2 B2M CLTC CNN2 DKK3 ECE1 G6PD GAPDH GUSB HPRT1 KLLN LDHA MAP3K12 MCM6 MELK MLF1 PGK1 POLR1B POLR2A PTEN RPL19 RPLP0 SDHA STMN1 TBP TPTE TUBB
